Gene lists read by software from the paper's tables and supplementary files (Rummagene). Names were converted to human gene symbols, whatever the organism studied; row order is not kept.

Genes (1914): FAU, IQCN, INKA1, EXD1, PPP1R12A, PHKA1, DCX, AFF2, ADHFE1, VSIG4, ITPR2, DIXDC1, TENM2, RNF32, IL33, KRI1, GRIN2D, RELN, AADAT, UBE2Q2, CCDC186, CPNE1, DNAJC1, DSG1, CLCA2, NCAPD2, UBA6, ARHGEF17, DNAH1, GAPDH, LYG2, ADAM32, SLC10A4, GSN, EPG5, TSPYL2, ZFP36, KLRK1, SPAG16, NHERF2, AMOTL1, RPRD2, ZFAT, AKAP13, ZNF652, NAPB, DPP6, PSD3, MEIOSIN, PRICKLE2, KIF21B, SLC45A4, CFAP47, MGAT5, TUBGCP6, CD47, DPYS, APPL1, AKAP9, ZNF618, DNAH5, PCDH17, ST6GALNAC3, FBXL7, VMP1, CHRNE, NFATC3, CTU2, COL26A1, PPP2R5B, CNGA2, CENPI, HS6ST1, ZNF277, SNAI3, ARHGAP24, FRMD5, MRPL9, NAP1L1, MAGI2, BNIP5, TRAP1, CACUL1, CCDC54, CREB3, TGFB1I1, MAPKAPK2, NUBP1, CRYBA1, ASTN1, RHBDD1, UBXN2B, BCAS3, TNNI3K, GRIN2B, ACOD1, TSPAN17, CHRD, COLEC12, SERPINI1, DERA, ARHGEF40, HMGCR, METTL26, MRPL2, EPS8L2, XK, STIP1, TYW3, SEC24B, C17orf75, HDGFL3, NRSN1, ARPIN, LGALS12, ELF2, DAAM1, HAX1, KLC4, TOX3, SNTB1, CFAP251, NDP, PRORP, ATRNL1, KPNA7, ASL, HPSE2, CPNE3, SH3GL3, TMEM260, RHOF, CTPS2, CATSPER3, RPL22L1, SEPTIN10, LENEP, CFAP221, RNF150, EXOC6, APOBEC4, AIF1, SLITRK4, METTL22, CMAS, DCST2, SLC35D3, CLEC4F, CASZ1, ZNF142, IPO4, NXN, PRKN, NPBWR1, DMD, PRPF3, TMEM218, PTRH2, FIGLA, PDE1C, SLC10A6, PDCD5, JPT2, RPLP1, PTTG1IP, AFF3, DERL3, ENKUR, MED28, STAT1, TRPC1, BRIP1, SLC35F2, ANKRD11, FRMPD2, DICER1, ENOX1, SCFD1, CTNND2, INTS10, AGBL4, COL6A5, NDUFAB1, SNCA, LTBP1, EEIG1, ATP6V0D2, CD300E, CASK, ATP6V1E1, UQCC4, SMAD5, UBA7, ZNF333, ATXN10, NGB, HNRNPH1, NUP214, TMEM114, PAPPA2, OSBP, DDAH1, IPO7, ABCA10, HAND1, SGSM2, EGFL6, PLCE1, DISP3, CDH17, FTL, CHP1, HSD17B13, ARV1, TRAPPC3L, INHBA, KDM5C, MGA, TRIM50, PGLYRP4, LRIG2, PIN4, ADAMTS19, HMGCLL1, GRM1, CTSO, ACOX2, VKORC1L1, PHRF1, ST6GAL1, LRRTM3, RNF128, RGMB, HADHB, SERPINB12, ABHD11, BRAT1, PPFIA2, TPH1, BECN1, STIMATE, GMPR2, KPNB1, AP2A2, MAGI1, ERC2, DDX59, ZNF462, MAP2K6, PTPN13, LRP4, RCOR3, UNK, EFR3B, FKBP2, KDM4A, CYRIB, CLEC2B, F9, POGLUT3, NSUN5, IFIT3, ERC1, AVPR2, FBXL2, RASSF2, WDR72, CXXC1, TSC22D3, SLC12A6, BRAF, MUC1, IL17RD, LRRC56, CTNNA2, QTRT2, PSMD10, ERMN, PLCB3, SDR42E1, IER5, RALB, CXCR3, SIRPA, TMEM177, H1-4, ADAR, FAM107A, H2AJ, UST, CRYL1, AVPI1, TMEM67, KCNC4, KIT, DUSP18, CUL7, SMAD2, ZEB1, OTOG, NMT1, FAM110B, TFR2, NOP2, KCNMB2, NR5A1, SCLY, TSLIG1, TNF, ZNF48, SPICE1, PKLR, EXPH5, MED26, MYO10, EPHB3, RELT, CDHR5, MCC, FBXO27, RPL4, BEX3, FANCB, KCNJ16, PLEKHA2, CAT, SYNJ2BP, MAD1L1, CLCN4, PHF12, GPC4, SHISAL2B, BCL2L13, ARHGEF12, CNTN1, PDE1B, PPP1R14B, ARHGAP25, BBS9, MROH2B, SRGAP1, TSPAN33, ZNF607, LIPA, WFDC10A, TTC28, CRYBG1, PKD2L2, ARL5A, FAM184B, PCCA, MARK1, ASXL2, SDHAF3, MEA1, RNF167, SORL1, CCL28, LRRC8C, HSPA12B, DSC2, SHANK2, DMP1, ZC3H13, CAMK1D, CCN4, KAT6A, SLC22A7, KRT12, RP2, GFAP, RERG, TMTC4, PPFIA4, CCDC38, WDHD1, CNNM2, PRRG3, SPRED3, PRPF40A, SSPN, DBT, STX1A, PSME1, PTTG1, ZNF449, GBP6, RAB28, RNH1, PSORS1C2, IVL, SLC38A6, RGS7BP, PPP1R3F, TGM6, LDB3, CITED1, ADGRL3, PCGF6, GLRA2, NOS1, GNAT1, UTP25, KRTCAP3, BOD1L1, SLC16A2, MAPK6, DBX2, TJAP1, SLC1A3, NDUFS3, CBLB, ARPC1A, PRSS38, PDE8A, SNX10, SLC25A43, BCOR, RPS27A, KREMEN1, NEFH, ANAPC1, PEX6, ITSN1, EHD1, CYP2U1, ZW10, PNPLA6, DPYSL5, SLC2A11, LPCAT4, TENM1, DMBT1, CD27, TMEM47, ST8SIA2, BORCS7, ADAMTS12, MFHAS1, MRPS12, FCGBP, PRRC2A, DCLRE1C, ABCC9, RUSC2, MYH10, MFN2, ALS2, KBTBD4, CHN2, PRDM1, MIP, COPZ1, TSSK4, ZAR1, UBALD2, PCDH8, OSBPL1A, TXK, TRIM43, ROR2, CD34, ICAM3, TANGO6, UNC13B, ELMO1, EIF3L, ATAD5, PRR5L, DHX30, MAGED1, TBC1D16, TACC2, NAT10, SPEF2, GORAB, INTS7, PCNX2, ATG2A, PLD5, NOTCH1, TMEM147, COL24A1, BCL6, MECOM, GAA, TEX15, CRAMP1, EYA2, TBC1D13, SLC38A8, ADISSP, BACE2, MGAT4C, CHD2, FBXL5, GFI1B, METTL25, RBM20, ABCA5, FLAD1, TLN1, IFIT1, HESX1, GPRIN1, NUDT1, CLSPN, SLC35E1, PPP2R5D, GPR25, ZNF445, PSEN2, BCL7B, NTRK1, MOSPD2, GCNA, GPR137, BPGM, MICAL3, ADGRL4, CEP112, GRID2, DOCK7, SYT1, NELL1, FOXP4, ADD2, GBA2, SAYSD1, DIP2C, ZDHHC3, NGEF, PROX1, CFTR, PTH1R, C6orf47, OR2L2, SUCLA2, ACAP3, CACNA1G, OTUD7A, SYNRG, RNASE1, NLRC5, ARHGEF39, WFDC11, TBL2, CD163, PTPRM, DPP9, CLMP, OTULIN, COL28A1, ZFP30, ZBTB41, PENK, NID1, CRCP, MTUS2, GALNT5, CEP43, JUND, ZNF613, PRMT3, CAVIN3, XPO7, NTRK2, ASH1L, BTBD9, CYP2C9, CREBBP, MEDAG, HEPACAM, DPF3, PGAM1, SAAL1, NLRP3, CLHC1, ATP6V1F, IL1RAP, ZIC3, GLI3, SIDT1, CDNF, ARHGAP22, COL3A1, NUDCD1, GALNT15, SIGLEC1, PIAS2, TARBP2, INTS12, TBC1D8B, IMP3, LRRC20, ZNF768, BMP5, OLAH, MRPL15, SPIN4, LRRFIP2, TBC1D2B, NMNAT2, WFIKKN1, FRZB, EIF3E, GLS2, TEAD1, SRBD1, CIMAP1C, CA6, TRAIP, CCBE1, NSD1, FUT8, KRTAP6-1, MCF2, MLH1, NUP210L, IRAG1, BUD23, FEM1A, OR10G4, VWA3A, TOGARAM2, TACR3, ITIH4, GRXCR1, LIMK1, ANAPC16, NDRG1, KCNIP4, MBD3, TJP1, RNF212B, HTRA4, TRIM46, CCL24, WASF3, BICDL1, MAP3K11, ZBTB7B, GATD1, ARHGEF28, IMMP2L, SAMD4B, UPB1, CAPRIN1, CXADR, GOLGB1, TSPAN15, EFCAB13, PRPSAP1, WDR25, RBKS, AUTS2, UBE4B, SCT, SORBS1, SNX5, SIX5, BMERB1, MYO18B, CYP24A1, OR8S1, MAPK12, RGS18, TRIM13, DYSF, EHBP1, CHRNA4, TSLP, CD151, ADGRE3, SETD1B, HMMR, WDR43, XKR4, C10orf67, MOCS1, IGF2BP3, NCKAP5, MDFIC, SART1, CSPP1, DPP10, EVL, PALB2, HCCS, LYPD1, SCARB1, SAR1B, EPHX4, KRTCAP2, HSPA14, DRC12, KIAA0586, CD200R1, FGF9, PKIA, ERBB3, BTD, PUS10, NAALADL2, ADAM15, RASSF3, EMC9, USP44, MAGEB16, DPYSL2, PSME3, UBAP2L, SI, LTA, PKHD1L1, RNF14, NKAPD1, UNC79, LAMA2, SND1, CHID1, DOCK11, SARAF, CHST11, SLC2A5, NDUFB2, B4GAT1, FOXD4L1, WDR77, PRKCE, PDZRN4, KANK4, KLK10, TRIB2, NOS3, VTI1A, ASB11, TET1, DDX52, RPP30, CAPN15, TAGAP, ETAA1, SMURF2, TM9SF2, CACNB2, PPP2R5C, KCNRG, NUDT22, MPZL1, HTRA1, PTDSS2, POP7, MLLT1, MTMR12, ZC3H18, TMEM45A, TMEM156, TENM3, MYOF, ALKBH7, SURF1, CACNA2D3, SANBR, EIF5, BBLN, ETFA, DARS1, CKAP5, CCDC107, SPEF1, MYOM2, MAGEH1, PTPMT1, FBRSL1, VPS35L, GRID1, CCL1, FMR1, MYO18A, NRG3, THBS3, PRPF8, SPTB, CTNNA1, CAPN7, HSD17B12, MAGOHB, CFH, RGN, CD72, REC8, CATSPERG, RNF166, AMBP, DMKN, CYTH2, CORIN, IGLL5, KCNH7, ZNF385A, MAPKBP1, NEBL, ZKSCAN7, HAUS5, CD83, AS3MT, DHX29, GOLT1A, NEXMIF, GAPDHS, VILL, VPS37D, LSM8, WWP1, TSPAN4, CPEB1, TAPBPL, PARVB, RNASET2, RALGAPA2, CDH23, CERT1, EDDM3B, ERCC8, SPN, ADGRF4, CDH13, CDC5L, IGSF9B, HIGD1B, SETMAR, TGS1, AGK, MINK1, SYT16, ZDHHC21, KIAA1671, L1CAM, PALM2AKAP2, MAOA, KLHL3, OR2T2, NUCLEOLIN, BRWD3, ZNF595, TNNI1, SEPTIN1, TIMM8B, MIF, PDLIM5, TXNIP, DSCAML1, HTR7, TACR1, TNRC6C, MYH13, ZFP3, IPO8, STRN, MORN4, GALNT1, ZMYND11, ATP8B2, MAGEA10, SLC36A3, ENPP2, MAGEB18, GNPDA1, MANEA, DAD1, GABRG2, RASGRP3, GM2A, SLC6A17, SUGCT, LYSMD4, MYCBP2, INA, UGP2, RPL10, TRAPPC5, TRMT61B, PPP4R1, WDR17, DHFR, TGFA, GBP1, CD180, MSI1, ZFR, PREX1, AKAP12, EEPD1, RMND1, SPATA18, FRY, POLR1C, TRHR, BARX2, IP6K1, OTOP1, TMEM38A, NXT1, DCPH1, KHDRBS2, H2BW1, MYCL, RC3H2, CLCN7, ZNF592, ARHGEF7, HCN3, PIEZO2, CNTNAP2, HIKESHI, CHMP7, ALK, FAM81A, SERGEF, SDK1, ACACA, ZNF354A, FAM47E, LAMB2, MPL, CLN5, TEFM, SAE1, PGLYRP3, JADE3, CIB4, GEM, SLC6A3, MAP3K1, NRK, FMN2, UBAC1, SLC24A2, ARHGEF3, ADAMTS16, POLL, BCL11A, PSMD8, TGDS, FHOD3, FKBP6, ANGPT1, GPR84, YIPF6, CCL8, RNF43, KCNK7, SLC37A2, MYL3, COQ8A, SLC2A12, DNAJC30, DIPK2B, ADCK2, SURF4, TRIT1, H2AC11, PHETA1, PELI2, EPB41L5, AHI1, ATF7, MLIP, EFNB1, BAD, RAB40C, BTAF1, PTPN4, EFNA1, KLK12, TP53BP2, SMARCA2, CTDSPL2, ZNF792, RTN4IP1, FAM168B, EMSY, SCIMP, PIK3CA, DTX4, OSBPL8, CRB1, SEC14L1, ARF4, RPS4X, GAN, GPR39, TOX, MATN4, RABGAP1L, OR5A1, AAR2, DNA2, CDH12, ACP2, BRINP3, UNC13D, ZNF184, PTGES2, QTMAN, LYST, STAG1, MYPN, CDK5RAP2, ATG4A, SCARF1, UXT, SGK1, NALF2, KLF7, STAT5A, DPCD, CDHR2, EMP2, IGSF1, KCNJ14, VPS13B, SHC1, MYRIP, CNTN4, CUX1, ASB12, SPG11, ATRX, STARD7, PDLIM1, C5, CSMD2, PARM1, PRUNE2, RNF182, TNC, FARSB, FBXO22, DHX40, RAB24, DCTPP1, UBXN4, FREM1, FZD3, GRB7, MYOG, OTOL1, CNOT11, WWC3, FGGY, SPI1, ALG13, ARSB, ENO3, ZNF879, LEPR, ENTPD7, NPAS3, ZC3H4, ZMYM6, MPPED1, ERCC6L, RNASE4, RBM17, CCHCR1, ESPNL, ANKFN1, CILK1, GIT2, CYB5R3, PAPSS2, AGO4, STS, SCNN1D, TYK2, KIF14, TIAM2, UBE2J2, GZF1, CYBB, PABPN1, SLC30A8, MAP2K1, DCC, FDX2, NRBP1, DMPK, STARD8, SLC35F3, SPG7, TMEM163, TIMCC, PREX2, CTNNA3, CNPY1, TRPC7, TERF2IP, MVD, MREG, PLCD3, PLCD4, CAMSAP2, GRIA3, ADGRB2, C7, QKI, SBSN, TYW1, QTGAL, ZP4, OR13C8, DLK1, SLCO1A2, NHP2, PLEKHG2, ZKSCAN1, DDIT4, CCDC88B, PLPPR5, STYK1, TADA2A, C22orf23, PRR35, SARS2, IGF1R, SMURF1, CDIN1, SAXO5, IRF5, CRYBB2, HEXIM1, GPHA2, POU5F1, FHIP2B, RPL7A, AXIN2, CIART, MTHFS, CYP1B1, GPANK1, IQCH, STOML2, ABTB2, GPX6, RYR2, KSR1, DSC3, SPMIP2, SNCB, UPK3BL1, PYROXD2, CREB3L2, EDA, PKHD1, FTH1, PTBP3, DCST1, TMOD3, SPRYD4, CCSER1, KLK8, DRP2, PITRM1, GARRE1, SLC17A9, DEGS2, KRTAP15-1, RNF31, TBX5, UTP15, HEPHL1, HPGD, ARB2A, DNAAF19, MAP3K14, DISP1, ZNF41, RLIM, ASB17, SGSH, GRK1, RPL12, BCL7A, POM121C, ARL2BP, ATP7A, HDAC10, ZBTB6, CIZ1, FEZF2, MATN2, TASL, COL9A1, THNSL1, WNK4, ANKS1B, LIMCH1, GABRQ, PCOLCE2, TNFRSF19, PIWIL4, UTP20, PCCB, KRT18, PDE7A, ELK1, RGS14, SNX6, DCLK1, TMEM255B, RAB21, TXNRD1, TRPT1, FRMD7, MAP4, LALBA, QPRT, MRPL51, SLPI, KDM6A, ERI3, ARID5B, LRRC73, ISLR, EXOC4, SNF8, CCDC148, DEDD, CDH4, BDNF, RAB37, SNAPC5, HORMAD2, GLUL, TAFA5, HEPH, MBTPS1, RPGRIP1, ABCG4, PABPC4, SGCD, MROH7, S1PR5, RARB, KIF3C, TBC1D8, AKAP7, GID8, SNX33, CCDC71, MYOT, ITPKB, PARD3, ESYT1, RAPGEF4, ZNF208, TRIM33, GPR75, UBP1, ANKRD13A, AGPAT4, NECTIN3, DTNB, SH3RF3, ZCCHC12, SGCZ, TALDO1, PEX2, MAML1, GLUD1, KIF1C, AMIGO2, PWP1, FOXP1, PRKG2, TVP23A, MEIS2, CPNE8, CLPP, TMEM248, TRAPPC6B, GATC, SPATA17, AP1M2, SLC2A13, CDKN1B, KLHL22, CREB5, KIF15, UTP18, SPAG17, SDHB, EIF2B3, KCTD16, CEP164, KARS1, EPSTI1, MGAT4B, STAC, DPM3, SPATA16, THSD7A, PTCH2, ABCC2, RPGR, SCARB2, PSME2, CELF4, ZNF143, KCND3, TLR3, KRTDAP, BCAS1, PISD, C2orf69, PDZD8, CEP152, KLHDC3, CDC42BPA, ARHGAP10, NUDT3, ALPK3, UBE2L6, STRA6, SPAG9, PDHA1, BPTF, EMID1, SNX7, KIF6, PLXNC1, SORD, TOPORS, IL1RAPL2, ARHGEF9, VTI1B, TCHP, FMNL2, CCDC12, NWD2, LTB, C16orf54, CFAP263, SLC25A11, GNAS, OR7G3, EIF3B, ZKSCAN5, PITX1, RCAN1, SEPTIN6, MGME1, NPFF, SYT3, SLC44A5, TRIM54, HNF1B, NRG1, SLCO1B3, HABP4, GUCD1, SBNO2, COL5A2, ACBD4, BMP10, LRIG1, PACS1, CD9, FIBIN, MCEE, CIMIP1, WDR7, COL4A6, GAS6, ZNF358, CNTNAP4, RFX4, AQP2, RBM41, TCF19, PRTFDC1, KALRN, THBS2, STAT4, CEP128, APOM, CHD8, THPO, BRDT, OPRM1, TGIF2LX, MDFI, NLRX1, MXD3, FBXO40, RBM10, CLDN16, LRRC39, INSR, FRAT2, RYK, GPI, MITF, GPX5, LAP3, PIGK, NTM, NUP37, SNX19, CNIH4, GPC5, FILIP1L, CIMIP2B, PFDN4, PMS1, PCDH12, FAM135B, RALYL, EFTUD2, DOT1L, DENND2C, BRD3, RTL9, BCL10, CENPB, MTERF1, IL17C, SYNE2, LYG1, TSC2, GAS7, DUSP19, TMEM164, PIPOX, IL23R, WDR87, HERC1, CAMK4, DDHD1, CAPZA2, PASD1, PRAMEF8, SLC25A40, DEPDC1, PFN1, HLX, PDE4D, LRP12, ROBO1, AZGP1, ROCK2, KCNK4, AGBL1, C1QTNF12, GPR173, BAG6, ADCYAP1R1, TMEM207, CH25H, SLC13A1, CNTN6, LEO1, KCNT2, EIF4E1B, LMAN2, UTRN, SURF2, CNKSR2, NPTN, BRWD1, ATG5, CA14, NUP205, TMEM128, ARHGAP4, CDC25B, TTBK2, CLCA1, TDRD1, KLHDC8B, UFM1, ZNRD2, KIF18B, PACRG, GREB1L, ANTXR2, CFP, KIFBP, CLEC3A, ANKS1A, PDE12, NDST3, ADCK1, SCAPER, SPOUT1, ICA1, LBP, TM9SF4, E2F6, PLOD1, LMTK3, CHRNA3, PSME4, SMOC2, CSMD1, ZNF14, PHF21A, ABHD16A, CRYBB3, NEIL3, TPD52L3, CX3CL1, PLEKHA5, ANKRD55, ST8SIA6, KIF1B, DDX17, ZNF394, CD74, FAM170A, HSPA8, OSGIN1, TMEM80, MAP3K12, SLC24A4, ADNP2, OR10G7, SLC50A1, INTS13, ARID3A, SAMM50, LAMC2, FAM209A, HK3, NR1H3, GFRA2, UPK3B, CCR4, CTAGE6, GRK5, PPARA, PIH1D2, MORF4L2, SUPT5H, GOLM2, STC2, C8orf34, MPEG1, CSPG4, STK11, PTPRF, PEAR1, ANKRD28, NTHL1, PEX13, ACBD3, LPL, BLTP1, BAZ1B, FATE1, CRACR2A, CIMIP2C, C11orf65, PCNX3, NCR3, HOGA1, REPS2, SNX8, SIL1, MAPK10, INCA1, CRH, QSOX1, TTC7B, HSD11B1, CBL, ANO2, MAPK8IP3, FERMT3, ARHGEF4, HNRNPDL, GMPPB, ADGRF5, MTM1, KLHL29, MED29, AIG1, DPY19L1, MIA2, KLK9, CSTPP1, DUSP14, GLE1, MAP3K15, MPP7, RNLS, PRSS54, PPIE, MYB, USP53, PSTPIP2, PAF1, ATP4B, ZNF821, MTBP, PDE8B, C19orf81, TRIM44, GAB1, BCAR3, NAP1L2, ASAH2, MTIF2, PTER, MED13, POLA1, TMEM132D, FIGN, ZNF318, NCKAP1, PTPRN2, ABCA6, GSDMC, CDHR4, SH2D7, LAMA5, RPL6, RRS1, RAP1GDS1, PGS1, TESK1, SBDS, PDZD9, NAF1, GRAMD1A, TTC23, HLCS, MUSK, CDKN2D, LGR4, CYP26A1, PEBP4, KIF19, MB21D2, TBC1D9, ARHGAP15, TPM3, HADHA, QRICH2, CLCN5, AK8, MAML2, ACVRL1, SDE2, ETS1, COMMD9, MYH9, DIAPH3, CD300LB, SPIN2A, HPD, BICC1, DTX2, TMEM35B, PRKCB, WDR11, KCNA2, BEND7, YIPF5, RPL7, HDAC9, SMARCC1, REN, DCTN5, ANGPT4, TMEM266, EPCIP, FRYL, DIAPH2, FDPS, DUOX2, ADCY10, METTL15, FGFR1OP2, AP5S1, COX10, HSD17B4, FBXO30, LIPI, SMIM7, RFX3, GKN2, SLCO2B1, COX6A2, IST1, ANO3, TIE1, SKP2, HOMEZ, KDELR3, TRIM4, PTPRK, CALHM6, EPHA3, C17orf58, UBR3, TMEM35A, TAC1, LSM14A, ELFN1, TBCD, CUL4B, USP8, DYM, TM9SF1, CDH8, PCK2, CARD14, LANCL3, PREP, NRG4, BCO1, PLCL1, PRKAR2B, TIMELESS, KYNU, RNASE7, KIF5C, AUH, SLC29A2, FCER2, NOCT, FER1L6, CLEC4G, SULF1, PKD1L2, TM2D2, RIC8B, NDUFB11, TXNDC9, INSIG2, LSM4, PRRG1, RPS17, IRF7, ZWILCH, RRP12, FAM187A, SLITRK2, SLC4A10, ANKRA2, CNPPD1, KIAA1328, KLHL4, NXF3, PANX1, MID1, TTC13, SPIN3, CCDC88A, APOL1, PRELID1, DOCK4, PHYKPL, SMC1A, POLR3B, DCAF11, BTRC, KCNJ4, CAMTA2, ARMH3, RNASE6, RXYLT1, FAM91A1, MYL11, ATP6V1C1, NUTM1, CCDC191, CFAP61, MPPED2, KCNJ8, FKBP9, KLRC1, PHF10, MAST4, SPRYD7, ITGAD, TMEM135, CNTNAP5, TRMT5, GALNT11, STKLD1, RTKN2, GRM3, SGPP2, PLAAT5, NDUFAF2, METTL14, DLC1, TFAP2D, PIK3CG, SCAI, TLK1, MALSU1, LRRK2, REEP5, JADE1, CCDC178, SYNE1, NSUN4, MALT1, HS6ST2, RGS7, NOL4, CDC20, PSMC3, GOLGA1, IKZF3, COX14, MARCO, KRT20, FAM124A, ADAMTS9, CACNB4, SLC8A1, DRAP1, PLB1, NR6A1, CELF6, ATP5F1D, MYH8, TEC, CHMP4A, ACTR5, GALK2, LPP, ATG4D, LAMA3, DLAT, SHISA6, IL1RAPL1, THADA, C9orf78, CYP4F2, PIGA, SLC13A4, PGPEP1, GPR158, TRPC6, R3HDM1, AREL1, COL20A1, UBE2U, MICALL1, HDAC8, RPN1, VAC14, C1orf115, SIT1, ART3, STOM, NAA10, FAAH, TMC6, TRAPPC9, KRT10, ZC3H15, LRRC7, SPATA4, TXN, CLTC, TRIM52, SHROOM4, GALNT13, KNTC1, LHFPL3, MEGF9, PLXDC2, TNPO3, NCOR2, BHLHE23, RBFOX1, SLIT2, GPNMB, TNR, DIO3, ATP10B, SUSD5, RHEBL1, TSC1, LRP1B, GK, GALNTL5, ACVR1C, INPP4B, CRIP3, CIMIP7, DENND1A, BEGAIN, NCAPH2, MNAT1, SDCCAG8, OR2AT4, NEDD4L, FSIP2, PRR14L, ZNF232, MADD, ST8SIA1, PDE4B, IFIT2, SH3PXD2B
Column: 12864_2025_11541_MOESM1_ESM.xlsx-Supplementary_Table_S8-Unnamed_4

Genes (1934): FER, HAUS8, CNTNAP2, PRSS50, ECM2, DUSP14, NUDT14, MOSPD2, ECI2, ATP8B4, VNN2, CCL3, POLN, ETAA1, PRRC2C, GALNS, PRKCB, GSTCD, ANAPC4, IL26, PDP2, FBN1, SPAG9, INCA1, P4HA3, LEO1, PARD3, OR10G9, MLLT10, PRTG, SHANK2, WASHC5, NID2, ZKSCAN5, ZFP42, TTC13, ARHGEF9, UTP20, KRTAP3-2, LUZP2, FAT3, ZNF232, FCMR, CTNNA3, SERPINF1, VTI1A, LSM7, VRK1, FAM161B, APOL1, SORD, NEBL, CNBD1, TMEM254, LCLAT1, KLHL33, GRID2, MPDZ, SYT1, CDKN3, EIF5B, TARS1, USP31, TLK1, GIMAP8, NME2, MED13L, ST3GAL1, CPED1, HAUS7, ZNF689, GNB4, TMOD3, LRRC66, SH3RF3, NRG1, TERF2IP, TRPM7, HIGD1B, NSMCE2, C17orf75, CAMKV, RASSF8, SWT1, CHRNE, ARG2, USP6NL, MPPED2, BDNF, MIA2, DOCK10, NPAS3, MARCO, MPHOSPH9, ZNF814, SPTB, ADGB, ZDBF2, KIF5B, PIMREG, DOCK7, RABGAP1L, KALRN, FANCF, GPR101, WNT16, HMGCR, COX5B, ZNF639, MAP3K15, DHTKD1, ZNF41, ADGRF5, CEP112, DLG3, PLD1, GALNT10, PLPP1, DARS2, UTRN, MAN2B2, MCL1, MITF, DUOXA2, SCT, SIRT5, TMPRSS9, AXIN2, TSPAN5, MYO5B, GPR173, MGAT5, TTC21B, SPATA6, RALYL, TRNAU1AP, NELL2, LAMB4, HAUS5, KIAA1210, H2AC11, TMEM35A, KCNQ3, GRM1, SPEF2, RPL12, DNAAF11, RASL11B, CYP2C19, MSH2, DRC5, PDAP1, TRMU, MED28, CNTN3, TOP6BL, DLAT, TFAP2D, ACOX2, SEMA3D, ATG12, BCOR, SPTBN1, ATP6V1D, RUNX1T1, CDK2, FSTL5, CPSF4, DPYD, SFXN4, DOK4, PIK3CB, TCERG1, RIC8B, DIAPH2, FTH1, AGFG1, EPC1, WDR6, MYZAP, MRTFB, FZD3, PLEKHA7, DUOXA1, LRRC8B, COPS6, GEM, ATP10B, HEXIM2, BTNL9, DLG2, ARNT, LRRK1, LRRK2, GALNT5, NUDT17, TMEM255B, NUDCD1, CCS, USP47, ANO2, ADGRF4, CERT1, MAGEB10, SYNE3, TMPRSS11A, AMBP, ACAD9, HEXIM1, SNN, PIBF1, IL13RA2, DOK6, WDR81, TANK, KIF1C, USP8, ST6GALNAC4, SLC35B2, EYA1, TENM4, FNIP2, TGIF2LX, NXPE2, FAM111B, HK1, IFNAR2, PIK3C2G, CUL2, AGTPBP1, ARRB1, SLX4, TACR2, FKBP10, EEIG1, KCNJ4, SULT6B1, NOS1, TRIT1, IFNL4, KLHL3, PRRC2A, RAB3C, ADCY5, MRPS23, GPR63, STRN, EFTUD2, CD8B, PATJ, GBA1, XYLT2, CYP20A1, ATP1A3, TNR, COQ6, PTX4, MYCBP2, RAP1GDS1, HDGFL3, TCN2, VWA3A, RAB32, CYYR1, ABCD2, MOV10L1, OR1L6, CAPRIN2, AFF2, SND1, COL26A1, CATSPER3, RBKS, UBE2O, SLC44A5, MUSK, ZNF114, EBPL, VPS8, FRMD7, DTYMK, KIAA1217, MED13, HECTD1, RTN4IP1, SLC35E4, STAC, TRPM6, RELN, LAGE3, EFS, PAX1, B4GALT2, LIN9, ZNF219, RFC1, NDUFAF7, RRP12, FZD1, ARID1B, C4A, ZFHX4, TIMCC, SHISA8, UBAP1L, MYCL, NAV3, IGBP1, ACTR10, ZNF449, ATG2A, DDX46, SLC10A3, HSP90AB1, SYT9, DNAH6, CELA1, GOT1, SUPV3L1, OR2T2, STN1, C16orf54, AMT, ZWILCH, NPTXR, ETFDH, CITED2, SCAMP3, PCGF6, LYSMD1, ALDH3A1, VTI1B, REEP5, MEMO1, MTOR, RSPH6A, FSIP2, SEMA6C, FANCB, TARBP2, NPAT, TTC29, SNX22, SPN, DLG5, RASGRP4, SHROOM3, IMPG2, CENPM, RAB38, GPLD1, VWA8, SPMIP2, GBA2, PUS10, SACK1C, WBP2NL, LARP1, CCDC148, CHRNA7, KRT15, RRS1, KIFC3, INPP4B, GLMP, COX10, AKAP10, QRSL1, ARPC1B, LATS1, CHRNA4, VEGFA, RPL10, MYLK, ATG4A, RALGPS2, ICAM5, UQCC1, COL24A1, CALN1, MTRR, HK2, PACSIN1, C19orf44, CAMK4, UFM1, ESR1, PAM, EMC2, L3MBTL1, SERPINB12, ZBTB6, LINGO3, TRIO, UGDH, DPY19L3, THBS2, CFH, PDE4D, ATP6V0B, AASS, DCST1, MRPL11, FOXJ2, EGFL6, PDE8B, FER1L5, RABGEF1, ACP1, GDI1, CHMP4B, EXPH5, PRMT3, RAB21, LZTS3, RGP1, ZC3H6, CLCN6, PACS1, ZNF764, TJP1, PPP1R3A, COL11A1, AKAP11, VASH1, ABT1, GRK5, CHCHD3, TMEM64, PEX5, ZNF133, RGS16, ESR2, TM9SF1, MFSD2A, DNAJB12, NDUFS6, BTAF1, DCAF4, OLFML2A, PGAM1, DEDD, ITGAL, TRAPPC8, SCARF1, INSR, PLPPR5, HS3ST1, SLC51B, EIF3L, ZNF804B, RASGRF2, QPRT, MSR1, CDC42BPA, DENND10, ANP32A, PDCD5, HS2ST1, EPHX4, CBR4, PDE3A, LEKR1, SCFD2, NT5C3B, DHX40, ZNF410, CEBPZ, ICA1, HEATR5A, TANC1, DELE1, CDH4, BMX, MED27, REC8, DGKK, FKTN, IRF7, LRRC2, PCTP, RASGRP3, SYCN, KICS2, PTDSS2, LRIG2, SPPL2B, ANKRD27, NAA50, GAA, LMO1, ZNF688, MKX, EPHA6, USP32, ITCH, ZNF784, HNRNPLL, GID8, ZPBP, SMARCA4, DDX59, PDE4B, CHIC2, MAPKAP1, SMUG1, VWA2, PHRF1, ZNF599, TMEM163, CPNE5, SHOC1, DLC1, EEPD1, PHTF1, HLA-DMA, GPRIN3, RXFP2, RC3H2, CXADR, RINL, PTPN7, PLA2G4B, IPO13, CSTPP1, PSD3, TTBK2, NUTM2D, PARP1, IPO4, KIF18B, CDHR4, ARHGEF26, MAPKBP1, IL9, SEC14L1, RPLP1, TASOR, RBM20, HNRNPL, ADCK2, EFCAB13, BCL11A, RPA1, MRPS18B, TXNDC11, CNTN4, PEBP1, ERG, VIM, KRT72, RIDA, C8orf88, KCND3, KMT5B, NRK, SELENOS, NFIA, MED10, PIK3CA, FAM194C, PCMTD1, NRG3, SKP2, UBL4A, ZFP90, NOG, SINHCAF, MRPS9, METTL18, TUBD1, DGKI, PCDH7, NEGR1, ARHGEF12, USP37, CIDEB, CPEB2, ITGA2, NUP205, LRRC28, RBMS3, FASTKD3, GAS7, RASAL2, GALNT15, PIK3C2B, VPS13D, PRKG1, KCNK10, CCSER1, SLCO2B1, PTK7, VIL1, SEC24A, CCDC88A, RBM28, ALS2, CFAP251, PSMA2, NIFK, POLR1A, LPCAT2, CAMSAP2, GPR45, CMKLR2, TEKT3, KCNH5, TBC1D16, PCNX1, ARMC3, CNOT8, RNH1, DCX, CHID1, HS3ST4, RIF1, ZFP3, RALGAPB, PTPRG, AHI1, PANX1, OSGEP, MYRIP, MTX1, XRN1, ZNF628, HECTD4, DHRS9, EIF2B4, POGZ, ARL6IP6, GABRA3, TMEM100, SLC19A3, KATNA1, ZSWIM9, PRSS58, PLCE1, COL3A1, EFEMP1, HERC3, ACAT1, PRKAR2B, CYP1B1, GLUL, IFT20, IQGAP1, TMEM263, HSD17B4, CNTN1, DNASE1, ADCK1, HIBADH, FAAH, CYP2C18, DDX1, MPP7, NUDT1, IMPA1, TBX3, M1AP, SPIN4, ATP11C, SORCS1, APEX1, PPIB, CNNM1, NEK4, MACC1, SLC28A2, TRAPPC2L, CRYBG3, NUDT5, RPL6, USP42, EHD1, LOXHD1, GABRB3, PHF21A, GPATCH11, SCNM1, KMT2C, NDST4, TYW1, GTF2H5, TWF1, FCER1A, RTRAF, SLC38A6, MFF, DNTT, CCDC12, PHF10, ZNF277, ITK, HNMT, SCN9A, GPRC5C, ESYT3, GALNT11, RRM1, SEC24B, FNDC3B, PGPEP1L, LRFN2, PKHD1L1, IGF2BP3, FLCN, PREX2, RASL12, APBB2, CFAP299, OR10G7, MINK1, ARMH4, LRRC41, MACF1, ACSF3, PIP4P1, TSSK4, KIFC1, ENTPD5, OR10G4, PPP1R10, ST6GALNAC6, ZNF318, C1D, TRPS1, SLC25A20, GMPPB, RYR2, GABPB2, PPHLN1, ADAMTS12, SERPINC1, ZNF382, RPL4, SCN3A, ADCY4, DALRD3, RXFP1, SPTLC1, ANKS1B, ABLIM2, CDYL2, ABCA1, SNAP47, MARCHF7, BCAS3, CYB5R5, SANBR, TOX3, PENK, OR2M5, WDR44, RANBP17, CREB3, REV1, SMAP2, SPG11, SYNJ1, IL1RAP, NLRP11, CGNL1, ZNF416, DMD, CACNB2, CLCN5, PPP2R5E, SCIMP, CAPN12, HSD11B1, ZNF618, TMEM237, TCP11, TSNAX, CNPPD1, CLPX, MAGI3, HEPACAM2, RBM39, RPS6KC1, GRIA3, H1-4, CTSF, STK36, MTIF2, OR7A17, FRY, PAWR, ZZEF1, EXOC6, WDR11, MTMR14, YIPF6, CDK2AP1, SCAPER, PIAS3, KIF20A, TNPO1, TLL2, EPM2AIP1, SEPTIN14, DENND1A, PRKN, MECOM, FBXO22, SMYD4, LINGO1, GCLC, ZSCAN21, KCNRG, KRTAP15-1, NPPB, OR2AJ1, IDE, TMEM143, SLC24A4, PEX13, FUT8, RASGEF1C, METTL15, OLFM3, PGK2, GTF2B, HUNK, ZNF549, KRT82, LRP1B, RNF25, RIPK2, DCSTAMP, FAM107A, CLDN10, ADAM15, PRKAR2A, MYBPC2, APC, KIF18A, TNFRSF8, LRCH2, GARIN1A, IFIT3, KLHL29, CCDC88B, SOX5, MMP27, TPP2, ATF7, ACTR6, CDHR5, USP1, TPM2, PIPOX, ABL1, MTFMT, KCNK5, EPS8, ECT2L, BRD8, DUOX1, COQ8A, APLF, CDH8, OR2V2, DDHD1, MTBP, COLEC10, NAF1, EXOC1, EMB, SH3RF1, SLC30A3, EXOSC2, PTGFR, CNTLN, SLC35D4, GPR25, CCDC127, AKAP6, SYNRG, ELMOD3, MTSS1, IGFBP4, GNAQ, PIP5KL1, TGS1, ROPN1, DCST2, PLCD3, TMEM184A, DHRS7B, AEBP1, FSCN3, IMPA2, LRRC56, POLR2C, MUC19, GPR107, PLOD1, RPS6KA6, CHN2, TMPRSS11F, ATP4B, DAP3, LMF1, TMOD4, OTOP1, GPAM, ELFN1, INKA1, KDELR3, IREB2, ARPIN, ADHFE1, CEP131, ZNF300, IL4R, RNF31, NEDD4L, ARPC1A, PDZRN4, SNAPC5, ATXN7, KRT35, FTSJ1, IL2RA, ATR, TSPYL2, MACROD1, ATAT1, CTTN, LRRC14B, CAP2, PRRT4, ITPKB, GRIP1, ALDH1A2, KLHDC2, TAF5, NTRK2, MID1, KRT74, HTRA1, USP22, STAG1, GFAP, ADCY9, TPT1, OSMR, NAB1, EIF6, CEP15, CDH17, MAGI2, MGAT5B, ZRANB3, COQ9, COL21A1, NOL12, PEDS1, GNPDA1, PITPNM3, TTC27, ASB6, TCTA, MSH3, MTRFR, NPM1, FGGY, RUNX1, RNF175, KCNMB2, ERC2, TSPAN4, MED26, SPATA18, HPSE2, FIBIN, MIER2, PALS2, PIEZO1, LOXL1, CEP55, DOCK1, DCLRE1A, XPNPEP1, ARB2A, LHX8, SENP5, FSTL4, TRA2A, PRKD1, LTV1, POLM, KCNMB1, ACYP2, PHEX, AIPL1, QRFP, PABPN1, PHF1, NFIC, ZDHHC6, STK4, ARHGAP10, ZNF333, SLC7A3, MGME1, PPP1R15B, HCN3, AFG1L, ULK2, BANP, PRKD3, TMEM185B, MB21D2, TGM2, POLR3B, DPM2, FASTKD5, PPP2R2C, PGAP1, NCKAP5, MRPL33, IL1RAPL1, KLHL11, ZEB1, DAAM1, HMCN1, WDHD1, SIKE1, RFX3, MRPL13, DZIP1, GBP1, SSC5D, BAHCC1, LIMK1, GH1, RBMS1, ARHGEF3, SRF, CA9, TRIM54, SMG5, MEA1, ZNF211, KRTAP3-3, MARK4, TET2, LENEP, TAGAP, ACAP2, IVL, SPON1, TYR, CCNC, RNLS, GALK2, MMP2, TADA2A, BAZ2B, HRH4, C9, MLH1, MYOC, CCDC54, STAMBP, ASAP1, CCT3, FANCI, NMUR2, ITGA8, MSMP, TRAF5, THBS3, TTC28, SYMPK, NMT1, FCHSD2, TBP, VEPH1, TNPO3, ITFG1, NSUN4, TDRD15, TCF21, HEPHL1, PCDH1, IGSF9B, CLCN7, GABRG2, MAL2, SYT16, HSPA14, GNA14, LMTK1, SFRP2, SENP7, LAMA3, TMEM35B, OR2L2, FANCD2, ZNF792, TGM7, IRS4, ODAD1, PREX1, RALGDS, WASF3, CHST6, SKIDA1, NTN1, HERC6, FKBP9, GTF2F2, GALNTL5, CUL5, C3, RPS4X, ROBO1, LAMA2, HTR4, ITGBL1, PEAK3, SNCA, APBA2, ZNF789, EPB41L5, KCTD6, MRPL22, LRATD1, ATP5MF, PAK1, AOAH, TESPA1, CLMP, ALCAM, MDH1, TIAM1, IPO8, RBM27, MTARC1, DUSP18, MGAT4B, KCNMB3, IL7, ECPAS, CNTNAP5, ZNF550, RFX4, CRH, POLD2, ZNF507, SIK3, DBH, SRCAP, ZC3H12B, PSAP, ATAD2B, OR52B2, EYA2, PDE2A, ACBD4, ZNG1B, FBXO38, CUBN, POT1, NEMF, R3HCC1L, ENTREP3, MSN, RAB11FIP4, KATNB1, NOS1AP, DOCK4, DHRS1, MLH3, DHDH, PRKDC, PATL2, TNFAIP1, TRAPPC6B, LPP, TGM5, MAX, ZNF574, PIP4P2, RTL9, CDT1, HERC2, FANCD2OS, KBTBD3, PIK3AP1, FAM120A, BOD1L1, GPR161, TSPAN8, ERICH5, GABBR1, RBFOX1, UBASH3B, ELAVL1, KLHDC3, TM9SF4, ERGIC3, OR52P1, TMEM170B, QKI, CDH15, KPNA7, DTX4, NANOS1, SLC38A9, DYM, SPTBN5, ANO9, FSIP1, LDAH, GDPD5, GCC1, ZNF3, NHS, DHX16, HCN1, MAD1L1, MAOB, FSAF1, BRAT1, AP2A2, AIF1, GLDN, SYNE2, LTB4R, CDCP2, GLI3, DIAPH3, MRPL15, GRXCR1, ENTHD1, NCCRP1, SLC6A3, PRR14, TIMM44, GPR65, KCNAB2, ZMAT3, ABCA4, LRRC7, ASB9, VIT, NHLRC2, LAP3, SETMAR, CBL, NRROS, FAM13C, CDH16, AK4, CDH18, DAZL, MRPS35, OAZ1, KCNT2, SNX19, MRPS27, GALNT13, RC3H1, MRS2, ZMAT1, KIAA1755, JMY, AIG1, TCEANC2, RARRES1, EP400, ENTREP2, DDR1, SVIL, PRPF8, PLIN2, ZBTB41, MBTD1, SKAP2, TMEM253, SNX17, TIMP2, LRRTM3, GSDME, CCDC106, IMMP2L, CCDC158, SART1, PPP3CA, KLHL32, UST, NR2F2, NR1D2, GMFB, AGPS, FAM216B, NIPA1, MARK1, SMURF1, FAM184B, DBX2, ATM, PLAG1, TEX11, CCDC14, PRICKLE1, KRCC1, TOMM34, RFTN2, CYP2J2, DAPL1, YBX2, HOMEZ, DDX17, CHMP4C, GUCY1B1, LRRC59, RGS6, SDE2, TNFRSF13C, MYH8, WASHC1, TTLL8, SLC10A6, LIG1, ID4, TRIM13, LIAS, IFIT2, DNAAF19, BIN2, HAS2, ZNF142, PIP5K1B, OVGP1, RP2, BTN1A1, C4orf36, ZNRF2, PCSK6, CSNK1G1, AKR1B1, KDSR, CCDC50, IMMP1L, OTUD7A, CAMTA1, NEB, SRGN, GUCY1A1, ARIH2, PTCD1, SLC9C2, HDAC8, PLSCR4, SYT10, UBIAD1, ZSCAN25, IRAG1, KRT84, PLCB1, NKAIN3, MYH13, NUP37, DYNC1I2, WDR41, PRRX2, ELF2, SNX5, BABAM2, HEATR5B, MEDAG, ZNF322, TANGO6, ERCC1, PDZD8, CHL1, TMEM128, NR3C2, NTRK3, SUGCT, PRTFDC1, PPM1D, CES5A, TMEM170A, RBPMS, ZMYND11, COL4A5, DDX51, NXF3, RPL35, CALHM2, EIF2B2, GDF5, EMP3, AATF, SLC30A8, PYROXD2, NOC4L, IL15RA, PLSCR2, COPB1, NSD2, ZNF275, PLD5, BCS1L, RCHY1, THAP4, ZNF536, AFG2B, KBTBD13, ELMO1, SARDH, ZFAND3, PEAK1, CHMP4A, FDX1, SLC9A9, MDGA2, TMEM132B, NCOR2, OR2AT4, AGBL4, XTBD1, KCNQ5, BCAR3, SLC24A2, SLIT2, FLAD1, FMNL2, FYN, CTNND2, SCYL3, BRDT, EAF2, LMBRD2, AAR2, ZNF26, SORBS1, ETV3, TTC39C, UBL4B, ASL, IRX6, PHACTR1, ALK, CASR, HDAC9, PCDH12, CDC26, RTP3, NUCB1, BSG, HPN, PLS3, PAPPA2, MAP2K1, METRN, RAB27A, DCAF6, FAM3A, ACYP1, IL6ST, ADCY10, MICU3, BAG6, PDLIM1, GJC3, ZNF607, RAPGEF1, SNX8, ZBTB10, ACTN3, ACE2, SRP19, ACTN4, TIAM2, RPS6KB1, MICALL1, SERPINF2, GALC, KL, VAC14, CRYBG1, ZBTB7B, PTPN13, FRMD5, PCDH15, B3GNT2, TMEM38B, FIRRM, RYR1, HLX, SLC22A31, CRB2, STIM1, MAGEB17, DHX37, AFF3, PRR32, NRG4, TENM1, CACNG3, COPS3, TET1, ZNF581, BDKRB1, HDAC6, AFAP1L2, RDH8, USP45, MRPL32, ANKS1A, GDPD2, TBC1D19, IRAG2, DTNA, SPICE1, NOX4, NUDT6, GNPAT, GOLGB1, POU2F3, DAG1, ST6GALNAC5, SLC47A2, ITPR2, PCNX2, PKN2, KLHL35, TNFRSF1B, TMEM97, SMARCD2, ANGEL1, ERMP1, MAML2, MRPL48, NBEAL2, AVEN, CRCP, RALGAPA1, KDM4C, TLX3, BATF, BLTP3B, FAM47E, GPR37L1, ARL6IP5, RPS3, NUMB, FRMD6, GTF2E2, GEMIN5, SLC17A6, SEMA6D, ADAT1, MBOAT2, EXOC3L2, TMEM71, PHF8, GPC4, TMEM131, PDCD11, SLC22A17, DSC1, IP6K1, SLC8A1, VIP, MMP16, CAPN7, IGSF1, SUV39H2, MSMB, AMN1, DDX23, ANXA10, ZNF184, DCK, FGF2, NFKBIA, MICU1, DUSP10, PPID, LARS2, NR2E1, C2CD3, FILIP1L, FOLR2, NEK9, KYNU, COL5A3, SGSM2, CEP128, EIF2B3, CCDC78, SETD3, MYOD1, SLC46A2, CCDC160, WNT8B, THNSL2, EIF2AK3, RARB, PLEKHA5, KCNK12, ST6GALNAC3, FAM111A, SLC2A13, CAMK1D, DENND2A, SRGAP1, FTCDNL1, IDH1, CD47, THAP6, DNTTIP2, ELSPBP1, SPRED3, EIF3E, CHRDL1, VMP1, UBA3, IL10RA, CDH13, DZANK1, ACVR1C, PPP1R3G, ADAMTS16, CABLES1, PCDH10, SNCAIP, SHF, ENSA, GLRA2, MRE11, SLC12A1, PCCB, PAXBP1, GRPR, DPH2, ETFA, SBF2, AP4M1, UBA7, CDC23, PTPRF, TRAK2, TLN1, AP4S1, CPNE1, DIDO1, MRPL27, RAD51B, PABIR2, POGLUT2, SDR16C5, CIAO3, ZNF768, BPTF, IL12RB2, TMEM229A, WDR36, GTF3C2, ACACB, WDR89, CFAP47, OBSCN, HPS1, COL4A6, ZNF567, SH3BP5, MCOLN2, XKR4, REDIC1, ACAD10, ANKHD1, EIF2AK2, PALM2AKAP2, GRIK5, NLN, UPF2, RNF212B, CDC42BPG, PLEKHH2, KLHDC1, RAB27B, SFI1, PEBP4, ZNF84, PLCL1, RAB28, LDHAL6B, NDUFB2, SNX29, SLC16A7, TMPRSS6, RASAL1, DCC, DPYSL2, PIGR, AKAP3, ZDHHC16, PTPN1, PECAM1, SELENOT, IL1RAPL2, C20orf173, TRAP1, TNNI3K, PIAS2, GRK1, KSR2, ARHGAP19, IRF5, PHF12, GADL1, AMZ1, ZIC3, AZGP1, PCSK5, SMAP1, EIF2A, DRAP1, SEPHS2, FNTB, NAV1, ZNF461, HLA-DMB, CTDSPL2, MAPK14, EMC9, KRT71, ARHGEF40, ZFP30, ZKSCAN1, DRC11, CCDC13, PCK1, RIPK3, ZNF524, MPV17, MROH9, NSDHL, DNM1, IL23R, EXOC4, IFIT1, STYXL2, DUOX2, COL20A1, YIPF5, CABYR, AHCY, TIPE2, OR5B2, SLC25A32, ARL8A, POP1, INSIG2, PRPF40A, LIPC, TM9SF2, LY75, BRD2, SCD, EIF3A, ZC2HC1C, USP36, FRYL, PRDM15, PTPRK, FOLR1, PGR, CALR3, GNB5, REC114, CCNY, SOX1, EME1, DGKG, WDFY4, EHBP1, TRAIP, MAPK4, PPP2R5D, CSDE1, UPF1, KIFAP3, UXT, ADD2, CAT, OSR1, CTXN1, ADA2, FHL5, MYO18A, CENPI, CLDN17, KYAT1, IFIT5, ATG4B, MSANTD4, ICE2, WNT5A, DGKB, DMXL1, TTI1, SMYD3, MRC1, HS3ST2, ASB17, PGAP2, PALLD, NAALADL2, CHD1L, MAP3K14, NPPA, YAE1, PWP1, CATSPERT, PKP3, SPMIP7, TMF1, MCM7, TRIM55, PPME1, SYNGR4, NSD1, TBC1D22A, MKRN2, PDHB, TBCA, STIP1, CCDC87, PML, PROC, KANSL3, PHYHIPL, GRXCR2, DLG1, CYB5D2, CTH, SPDEF, RASGRP2, SMIM7, SLC71A2, AUTS2, FAM187A, NUCKS1, ATG2B, PHF14, SCAP, UBE2QL1, CACNA2D3, TFEC, NLE1, ST3GAL3, ZNF394, TMEM79, PHACTR3, POLR3C, TRPM3, ADAM12, EVC2, SBDS, C1orf216, SLC25A30, PCDH11X, GTSE1, TF, PEX6, SLC10A5, USP38, TRIM4, TEC, SNTB1, CWC27, NOP9, FERRY3, TLCD5, LRRIQ3, DIP2B, C11orf65, PIGK, GPR151, LYRM4, TTN, ZDHHC13, NCAM2, DRC7, MTRF1L, PSME2, ZBTB26, SCG5, RMDN2, KIF4A, CES2, MCOLN3, SLC17A9, DSG1, CLN8, GAB1, CACNB3, TIPARP, STOML1, IFT22, GLDC, UGGT1, SLC6A9, RETSAT, C8B, GBP6, SPATA31F3, DSCAML1, STK3, POLDIP2, MCF2L2, DPF3, HCN2, LRRC8A, KARS1, RALB, PRKCE, NPFF, UBE2U, ZBTB37, AASDHPPT
Column: 12864_2025_11541_MOESM1_ESM.xlsx-Supplementary_Table_S9-Unnamed_4

Paper: PMC11987376 (part 1 of 8)
